Paper: PMC13552366
Source: Rummagene, which extracts columns of genes from supplementary tables. Genes are given as human symbols even where the study used another organism, and not in the table's order.

Column: v1.xml-Table_2-Unnamed_0; v1.xml-Table_3-Unnamed_0
Genes (9): CBLN4, CD14, CXCL17, EDA2R, GFAP, IGFBP2, NEFL, SEPTIN3, SPON1
